Paper: PMC4689747
Source: Rummagene, which extracts columns of genes from supplementary tables. Genes are given as human symbols even where the study used another organism, and not in the table's order.

Column: 12094_2015_Article_1436.nxml--Unnamed_0
Caption: Table **2**  Genetic alterations frequently described in BTCs [3, 11–13]GA/patientK-RasB-RAFEGFRHer-2P53PTENPI3K/TORSMAD4IDH1/2BAP1ARID1ACDKN2 A/BFGFRMET
Genes (8): ARID1A, BAP1, EGFR, KRAS, MET, PTEN, SMAD4, TP53
